Paper: PMC11488626
Gene lists read by software from the paper's tables and supplementary files (Rummagene). Names were converted to human gene symbols, whatever the organism studied; row order is not kept.

Column: PCN-78-353-s005.docx-0-Unnamed_0
Genes (10): C7 C5 C9 C2 PLAC8 SUPT20H C6 C12orf57 C3 C4A
